Gene lists read by software from the paper's tables and supplementary files (Rummagene). Names were converted to human gene symbols, whatever the organism studied; row order is not kept.

Genes (2062): SYCP1, PITHD1, JUNB, PPL, PCSK2, IFNAR2, FGFR1, PSMD13, PITPNA, CLCA1, GOT2, ALDH3A2, ERRFI1, ICA1, REEP5, NRSN1, NRGN, PLRG1, TRIM3, EVL, LIN7B, SNRPA1, ECT2, NTSR2, TAX1BP3, UBA7, IPO7, CCDC6, XPO1, MYT1L, SERINC1, SNAP91, ILF3, H1-2, PADI2, FGL2, PTGES, HSD3B2, RELB, SUGT1, F2R, LY6E, VAMP4, HRC, TBP, MRPL20, HSD17B2, FKBP2, TIA1, FKBP5, SLC6A15, SLC2A4, CLU, EZH2, MAP6, TCF7L1, RRM1, LAMA5, GTF2IRD1, MOBP, NICN1, CHD4, GRIK2, TGFB2, DSP, MAPRE2, SPTBN1, LDHB, LGALS3, TOP2A, FEN1, CXCL14, PRSS23, FUT9, SCG5, ACP2, UBL5, CRYGD, BAIAP2, COA3, ANAPC4, IFT172, CALU, RETSAT, RFC4, HCN2, PMFBP1, GDF10, MB, BCL2L2, PCSK4, ASGR1, DCN, POLR2F, ESRP1, CACNA1C, GTF2B, DCLRE1A, JCHAIN, CKB, KIF20A, CASP1, AGRP, LTBP1, DDC, PDK4, SSR2, EFNA1, ACTL7B, ACTG2, RRBP1, TRIM47, XIRP1, PTGIS, RNF20, TTC27, SPTSSA, OR13J1, TUBB3, MRPL16, NEFM, CRIP1, SLC27A2, JPH3, FAAH, LDHC, B3GALNT1, IMMP1L, UBE2D2, SOD3, DLX1, RBMS1, STAT6, SERGEF, S1PR2, NKX2-2, PTPRCAP, NDN, ZNF574, GYS1, GSTM2, CDAN1, CHCHD3, RPS7, SIM2, MYADM, GRB10, YARS1, GJB6, EDEM1, ADSS1, ATP6V1E1, TSPYL4, PTGS1, GRIA2, CTNND2, ALCAM, HEXA, ANXA2, RNASET2, HSD17B12, MT3, ESF1, CNIH2, VAMP1, UBE2T, TRG, SSTR2, BDNF, COX6A2, ACTG1, TUBA4A, KLHL21, RSRP1, RPL19, MAFK, GAP43, DMTN, AKAP1, ATP6V1C1, CTSC, PCDHA13, CEBPB, NOCT, TFPI, HELB, KIT, HSPA4, PACRGL, POU6F1, GPAT4, CRYM, TRDMT1, FRMD6, SMYD1, CD74, LY6G6C, MAPK8IP3, TPI1, GPD2, CBR1, LITAF, SPTBN2, BAAT, KLC1, CSTB, NPC2, TPM2, NID2, ENPP2, CBX5, EXOSC5, TLCD4, ATP1A2, MATN2, ANGPTL2, ANXA8, LRG1, TRIM41, LAMC1, ERN2, DNAJA1, MAFB, INA, SERPINH1, LAMA1, GAD1, TAGLN3, MAN1B1, LGALS9, DAZL, LUM, TACC3, YWHAB, FOXF1, GNB5, HPS4, LIG1, TUBB2A, WWTR1, KRT77, HAO2, ENTPD4, CACNB3, GAMT, FKBP9, LPIN1, ELOB, RXYLT1, GPLD1, APOD, SYNE4, REN, GJC1, SIX4, ENO3, BCKDHA, ACOX1, AGAP1, CNTN1, CX3CL1, PAM, PTPRO, PTAFR, CDK14, ATP6V0E2, MRPL41, ACLY, LAT2, RSPH1, SNX5, ABCC8, CMTM3, NSF, RPL38, S100A8, ADORA1, PDPN, PLSCR1, PNLIPRP2, UBN1, SMAD4, RNF13, HSP90AA1, SOX10, SRSF6, SYT2, SPTLC2, PDS5B, SLC12A2, SIRAL1, CAVIN1, SYT4, PDC, CD34, TFF1, PRKCB, CD53, GAS1, AP1AR, MYLK, SCG2, AQP4, SLC16A1, ZFP36L2, SST, CCDC80, AKT2, PSMA3, SNAI2, DLX2, G3BP2, CHMP4B, EIF4G1, IRX3, CPE, MYL2, ADRB2, S100PBP, CAV3, KIF5A, RASGRF1, ZNF598, EIF1B, S100A6, DEGS2, KCNH2, MLLT11, BKGD, SMU1, OGG1, VPS35, GFM1, UBXN6, VAV1, IFITM3, SERPINF2, ITGA7, SLC19A1, CDC5L, WSB1, SMDT1, PKP2, SCN1B, PRIM1, GABRA1, DDX50, GP1BB, IL7R, DDIT4, SPINT2, CACNG1, IL10RB, RBM17, GPC1, KCNMA1, DNAL4, PSMG1, KLF4, TIMM8B, SOX2, PI4KA, MEOX1, AP2A1, SEZ6, CTSZ, ENTPD2, SNU13, LAMB1, SH3GLB1, TPD52L1, VPS45, CLDN11, LXN, TNFRSF1B, LYSMD2, CKAP4, GTPBP4, LTF, SCAMP2, RIN2, RASSF5, LEP, SCG3, GCG, CYBA, IER2, LYPLA1, KLHL7, ACYP2, FSTL1, KRR1, BUB3, SUZ12, SCAMP1, SOCS1, DYNC1I1, ALDH7A1, EFHD1, NID1, MESD, MYOM1, CDIPT, PLD1, KANK3, FLI1, ARHGAP45, IGFBP2, LCN2, APOC1, MBP, RRAD, PSME2, CACNG2, GAST, FIP1L1, PLAGL1, CAPG, CCL7, GPATCH2, TCERG1, NIP7, TARBP2, CAPN7, PAQR7, CAPRIN2, NEDD1, CCDC90B, CACNA1S, ACTA2, CP, OLFM1, LOX, COL18A1, ANTXR2, PTPRC, TM2D3, GNAI1, SNX6, PTPRS, CA3, ENTPD7, CIP2A, EEF1A2, IGF2R, FAP, KIF23, PTPN13, ACTN3, EPHB6, CLPP, AOPEP, HPGD, RFX1, GUK1, TAF1D, CSF1R, SEC23IP, HINT1, CEBPD, SEMA6B, GGA2, TAOK3, PRDX2, ITLN1, BYSL, SLC26A2, PCK1, BCAT1, ATP4B, TCEA3, RIPOR2, NUP35, DEK, CUL1, VAMP5, PSTPIP2, TK2, CENPK, YAP1, SYPL1, MEF2C, HDAC3, PIP4K2C, APBA2, MYH8, IL18, IGFALS, U2AF2, SNRPB2, STX3, CRIP2, CDKN1C, HOXD8, KRT18, COPG1, ALDOC, INHBB, NDRG2, CDS2, DDR2, TM4SF1, PRKCH, MARK1, HPS1, POLG2, CCNA2, FOLH1, HELLS, BCAS2, CDCA5, NES, CALM2, PDGFRB, RACGAP1, MDN1, LY6H, SMTN, EGFR, RBMS2, ACO2, CELF4, EBI3, AIRE, GAR1, OLA1, CNN2, ANAPC13, CD8B, ZNF692, RSU1, ZNRF1, HCLS1, TMC6, THRA, DTX1, PTGDS, SERPINA6, RUSC1, RUNX2, PPP6C, TTC3, CDK5, SPEG, RHOA, PSCA, ANKH, PVALB, SAMHD1, PSMD3, AMPD3, SLC34A2, CXCL9, SRXN1, CCDC88A, NBL1, TCEA2, CCL27, NR1I3, PURA, ARG1, UBA3, SPOCK1, GLRX3, MRPS31, NTRK3, ZNF703, PIP4K2A, TACR1, PMS2, CST8, HIP1R, ALYREF, ZBTB16, RNASEH2C, HEMGN, MLF1, COMMD9, ACTL6A, AKR7A2, RAB6A, CES3, CD52, NELFA, AGL, SLC1A4, ROS1, CAVIN2, PFKP, SNAPC2, SOX7, NUDT21, HIC1, ACTC1, SLPI, VAMP8, USP18, PERP, BCAN, EPCAM, RASA4, DDA1, PNPLA2, MYH9, COL6A2, RNF112, SNCA, TMEFF2, GHRL, LTBP4, ISCA2, M6PR, ZSCAN21, GPX4, XRCC6, CTDSP2, GRIN1, PDYN, NEK2, CTSK, FYTTD1, FAM216A, OSBPL5, PTGFR, ETS1, ABCC9, ASTN1, PTCH1, NECAP2, FBXO15, SNAI1, PCLO, C1QB, ASCL2, KRT7, PDE4DIP, VHL, MAP3K7, MEA1, PRSS2, ELAVL4, TCF21, SMPD1, MYCBP2, DHRS1, MSMO1, DYNLL1, KCNA1, RHOJ, SAR1A, MGP, TNNC1, TBR1, KRT16, KIF1C, CMBL, CTSH, GFUS, ITIH4, WWC1, AHI1, MIEN1, MAP1LC3A, NECAP1, RPS6KC1, SLC30A9, IL1RN, NFATC2, PLA2G7, DDHD1, LMNA, PCYT1A, NUSAP1, MAG, DOCK2, GBA2, ARHGDIB, F2RL1, RWDD1, VCAM1, BIN1, RPTN, SLBP, GDF11, TEKT1, MYL4, SCP2, SNAP47, RTN3, PTPN21, DAB2, MKNK2, ZNF771, PHTF2, KRTAP8-1, TRIP6, SMC2, DIO1, PTPN14, ACSL1, GNG3, ALDH1A1, ATP2A2, PLET1, PSMC2, THOC7, COQ9, FLII, IGFBP3, CMAS, NNAT, MAD2L1, SNX10, PDZK1IP1, COPRS, MKI67, STOM, POLR3D, TSPAN33, CD55, TPP2, PGAM1, AKTIP, NF2, MYH4, BAG2, NAPB, CDKN1A, CDCP1, FGFR3, CAPZB, DNPH1, ASRGL1, LAMB3, MEIS3, TAGLN2, RPF2, SERPINI1, LMO7, TMEM222, TNRC6A, P4HA2, EPHA7, USP4, PRPF8, BLCAP, NUDT16L1, CDR2L, TMEM123, NQO1, SH3GL3, CAPNS1, HNRNPDL, PTPN2, EGF, PIP5K1B, NR2F6, LETM1, KCNA4, CKS2, HSPA4L, PRM2, POPDC3, SSPN, SLC23A2, UBAC1, AMY1A, CRMP1, IDE, FZD4, SPP1, CRABP2, ARHGAP40, HSPH1, USP21, WASF2, APOE, BAG6, MLLT10, AKIRIN1, IGFBP5, GATA6, CHTOP, IGFBP6, EIF4A2, PROC, FLNB, GNL1, CDC50A, NME1, PTH1R, CENPB, ELAVL1, CHKA, DDX17, RFNG, ARHGEF5, PRKCZ, IPO4, CASQ1, HK2, RAD1, TRNT1, CTTN, SERPINB6, CCN1, HP, PLA2G12A, SMARCAD1, FABP4, SCD, GABRG2, EVX2, FXYD1, SEMA4B, DNAJB11, MAP3K11, HERC1, GJB2, NCAPH, AKR1B1, ADGRB1, CDK5RAP3, TSPAN4, PLXND1, ADCY8, PSMB8, RANGAP1, AMACR, DDX25, FARS2, SNCB, SLC44A2, PCP4L1, DSTN, H2AX, HSD17B1, ST8SIA3, FBXO21, LCLAT1, POLR1B, BCL6, AHCY, IDH3A, HSPA1B, PLGRKT, COL1A2, USP48, ELK3, GPX3, SLC25A15, C9orf78, MIGA2, NGEF, TBC1D24, RND2, RSPO1, PYGM, SEC11A, CWF19L1, MYL9, TSPAN5, BRD8, ITGB1BP1, RMC1, NUCLEOLIN, ACSL5, CDC20, UBE2O, RAB14, TUFM, SLC22A23, BASP1, FRMD5, RNASE4, ZIC1, ENO1, SLC22A6, CD2AP, AK1, TIMELESS, COPZ2, HNRNPH3, CADM1, SQOR, LAPTM5, HOXA6, HSP90AB1, ELOVL2, ITFG1, SIT1, EPHX2, TNFRSF1A, NCF2, SGO1, SARS2, HSPG2, SERPINB5, ATP11A, COL6A1, TOR2A, PCDHA1, CYB5R1, SERPING1, DNAJB13, DTYMK, PPP2R5C, SLC2A1, FBN1, MAST3, TSPAN8, TRAPPC14, UCHL1, PFKFB3, STX5, PRRC1, RPL27A, RYR3, PIN1, UNC93B1, CCT6A, CASP3, CYP11A1, STYX, PTBP3, RGS5, CD48, MAPT, CXCL12, NDFIP2, ASB3, GC, RABAC1, SHC1, NKIRAS1, ODF2, STRBP, ZNRF4, TCF7, AFP, MRPS25, TGIF2, RRM2, FOS, TEF, INPP5A, ATP6V1A, INSRR, KDR, DHCR7, CFAP68, PPIA, SERPINE1, USP3, C8G, SYCN, THRAP3, YTHDF1, MAPKAPK2, SHROOM3, LPIN2, CAMK2B, WWP2, PSPC1, ELF5, PSAP, CRY1, ZNF239, SLC4A4, FGF4, CHPT1, SPA17, ITIH3, PLAC9, IL33R, NOTCH1, POLR2H, ETV1, CPA3, UBTF, IGF2, STARD3, MED12L, AKAP8L, CORO2B, RPS27, BPHL, CFD, S100A3, RAP1GDS1, TP53BP1, SEC31A, ELAVL3, IFI16, ACRBP, TSC1, CHGA, C3AR1, MRM3, NR1D1, RGS8, TMEM50B, PPARG, TRPC1, DNAJB6, ACTB, LSR, MRAS, FLOT1, RCL1, SERPINF1, ENTPD5, IDI1, RABGAP1L, LCP2, AURKA, TNXB, PPIC, SNAP25, MAP3K1, CYP8B1, RRAGD, CCL11, OTULINL, FAM107B, ADA, PCP4, NIT2, USP12, GTF3C5, GTF2A1, ANKRD1, MATK, ADAM7, CD47, CRB3, ART1, WFS1, ARL6IP1, CHCHD10, PTPN6, ATP1B2, SGPP1, ERCC1, GNL3, MAP3K3, CKMT2, VCL, ANKFY1, UQCRB, VPS37A, RAB5A, ARG2, RCN2, NEUROD1, RCAN3, PPP3R1, REEP1, TNFAIP1, DYNLT2, CD1D, WNT1, EFNB3, PRKCE, ECI1, CD151, ELOVL6, PSMD12, RPS29, LAMA2, DLK1, CDO1, CBX6, ATP2A1, SGCA, ABCA1, PTPRN, TUBB, PLK4, SSTR4, RAB3IP, SFXN1, TUBA8, ELP2, OGN, CRCT1, LRP10, FAM120A, RPL29, NARS1, WIPI2, DIO2, SPDEF, NFIX, CDC7, TENT5C, HADH, CD3E, PLAC8, SSR3, FDX1, PTBP2, MPDZ, ATP6V1B2, IK, CKMT1B, PROCR, DNAJC15, AK2, ALG2, SLC39A1, CPNE6, TAC1, CTNNA2, PRKAR1B, COP1, DNAAF5, TACSTD2, CKM, DAPK2, CCL5, C9orf40, ACTL6B, MRPL36, GABRB1, COX7A1, SMAP2, ETNK1, HSPB8, MCM5, APBB2, PCOLCE, BIRC5, SIRPA, TMEM176A, ACAA2, COL6A3, ENKD1, PLD4, TTC1, CSRP1, RXRB, NXT1, TRAF3, ARL1, MAP7D1, C3, HCK, TMEM37, ABCC1, RNF2, LBR, TDO2, ITGA6, MMP3, C4B, KRT13, NDRG4, NSMCE1, TNP2, TRPC6, ATP1B1, CMA1, KIF11, ITM2C, NAA15, NDUFB2, SLC25A25, ARL4C, NKIRAS2, PCNA, SCEL, SLC39A8, IMPACT, TNNT1, BUB1, ICAM1, MYOZ1, WNK1, SQSTM1, ZBTB12, HDHD2, SPART, ASIC2, TDRP, RAP1GAP, AKAP8, ZPBP, LY6D, QRICH1, LGALS3BP, VAPB, CAV1, GBP1, IRGM, ZBTB2, SUB1, SURF6, ESYT3, SPDL1, PRRG2, TLE5, FCGR2B, STX1A, SYN2, CD200, ANKRD2, PMM1, TAP1, PCBD1, NR3C1, RO60, GHR, RAD51, TMSB10, MEPCE, PENK, SHH, ATP6V0A2, TMEM70, CXCL13, TFF2, PTPRF, SNRNP40, SMOC2, MYO6, FBP1, KPNA2, FRK, PSMC3, NEDD4L, PLEKHB2, CLTA, PRH1, MGST2, CHGB, MGST1, RPS18, PFDN2, NHP2, COMTD1, HSPA14, CD9, KL, ST3GAL6, HMGB4, TRA2B, POM121, SLC12A4, GP1BA, SIRT3, HARS2, TNNC2, ACADM, S100B, ALDH2, PFKM, GALM, SYT1, CDH8, TPM4, GNB1, MS4A6A, CXCL10, ZFP36L1, COQ10A, RTN2, GIT1, STMN1, GNRHR, DHRS3, TMEM41B, BATF, LGALS8, DCK, LPL, SOX11, NELL2, SSB, TDP2, DCTN2, EBF2, ADAR, ART3, NUP107, TGM2, CD44, FRZB, EIF4EBP1, CASQ2, NACC2, NDFIP1, CUEDC2, TESK1, TNPO2, PPAN, WT1, ASF1A, LYN, SNX2, GNG5, PDLIM3, FOLR1, C6orf136, LDHA, C12orf57, DYNLT1, PPY, PAH, VRK1, POLR1E, PRKAR1A, RUNX1, FSCN1, CCN4, CLIC1, SUSD6, KPNA1, STK39, FXYD7, UBE2M, B3GAT3, HYAL2, RABEP1, AVIL, H2AC25, GPR162, FRAT2, LYL1, MC3R, PTGR1, TTR, NR2C1, UQCC2, ENPP1, STMN2, BHMT, HGD, PROM1, HDC, SIX3, ISG20, CORIN, MAST2, DEAF1, MYF5, PKIA, SVIL, ZNF23, CDC50B, CHI3L1, PAFAH1B3, PER2, SLC27A5, TULP1, ST6GALNAC2, CASP7, MAP4K2, TNP1, MECOM, AOC3, COCH, SERINC3, BTBD1, CTSS, SOX18, MATR3, ALG5, MYC, OSTF1, TYRO3, TMEM170A, TSC22D4, FHOD3, PKP4, MKRN1, PRXL2A, KRT81, TNNI1, SGF29, CACNA1G, ROGDI, DEFB1, SPG21, PSAT1, HTRA1, KCTD20, LOXL1, NEK4, PTP4A2, ABR, SF3A3, MAN1A1, MYH6, ATP9A, JAK3, COL1A1, KRT10, RFC5, SYT5, LRRN1, MARCKS, DBN1, GSN, CS, RAE1, ZRANB2, IRF8, ZNHIT1, MAP2K3, FMOD, ANKRD46, DPYSL4, VLDLR, POLR2G, SSX2IP, KCNAB1, COL8A1, ITGB2, ADIPOQ, SNAP23, KIFC1, PITX2, USP1, NFATC1, PAX6, PCCB, EPHA5, SERPINA5, HK1, CD36, GSTK1, EMP1, PREPL, HOMER1, OCLN, GNA13, MDFI, SEC62, CIDEA, OSBPL9, PLA2G4A, ATP6V0D1, AGT, ITGB1, USP34, HMGN1, PTGS2, PSMG3, CHRNB2, AVPI1, PTPRZ1, TIRAP, GCGR, COASY, CBX3, GPX5, KRT17, MAP1B, RAB4A, CLK3, PREB, NR2F1, KIAA1191, PPP1R14B, ZFP1, KCNQ2, CCR5, B2M, FADS1, AVP, PARD6A, ARL6, TRIP13, ARL8B, ARHGDIG, TNFRSF8, KIF3C, YWHAQ, EVI2A, TCHH, BAG3, PPP2CB, MYBPH, EMCN, THY1, ENO2, NFIL3, NPTN, DMRT1, GADD45B, CRTAP, PCLAF, YWHAH, CAMK2D, SLC6A1, RNASE1, SERPINE2, FABP7, GLRB, KIF1A, HCN1, CRHR2, OAT, EIF3E, HIPK2, TEX9, TNNI3, RIT2, PRPH, DTL, GSK3A, CIB2, ACP1, KIFC2, PSMB5, HERC2, EIPR1, PCGF5, RAMP1, SLC6A20, UGT8, SLC35E4, SOD2, NRAP, H2AZ2, GSDME, ASNSD1, PABPC1, STX1B, CD68, CLCN3, TAPBP, SCN1A, NEFH, RBCK1, HAUS3, STMN4, SOAT2, HLA-DMA, GABARAPL2, SHC3, CFB, UTP18, SLC2A2, KLF13, TSPAN31, LCP1, TLX3, AFG2A, EIF4B, CPXM2, NUDT3, PPP1R3C, NRDC, DSC2, ADARB1, ATP5F1D, MYO1C, RHOC, SP4, MRPS18A, COL19A1, TLX2, KCNAB2, MAP2, QDPR, ATG5, CAP1, ID4, COL4A1, CD93, DPP3, AMH, TNFAIP2, SLC60A1, CLDN7, ABHD8, ITPR1, CTF1, MMP17, NFIB, ALDH3A1, PRC1, SPRR1B, ZMAT3, IFNGR1, ASPM, DCAF13, MYOM2, HMGCS1, XDH, CDKL2, ST6GALNAC5, S100A4, CCL2, RTN1, FXYD5, CDH2, CDH13, MACIR, SYK, DLAT, IGFBP4, STAT3, DAP, ATP5F1C, YES1, TM9SF2, KCNS2, FDPS, ATG16L1, ORM1, GABARAPL1, MXD3, SEC14L2, MT2A, CD3G, SFRP2, PTGER1, CRAT, CETN3, RETREG2, UBA5, RANBP1, RBX1, MTMR7, OCEL1, STK16, CRISP2, CYB561, UQCRC1, VASP, CDKN2C, DNM1, MEST, MFAP2, PRRX1, DMTF1, NFE2L1, CALB1, TWF2, MFAP4, HNRNPC, AGRN, DLGAP4, SYF2, SLC66A3, EMP3, AIF1, CRYAB, CYC1, MYL3, STMN3, IGSF10, CDT1, CLDN3, AHNAK, FOXA1, AP1B1, MARCKSL1, ANXA5, STAM, IRF6, GYG1, AP2M1, GPR37L1, NECTIN3, TOM1, SEC61A2, HSPB2, NANS, DCUN1D2, TSPAN13, ACTN2, PDK1, UNC5C, NME3, NUMB, CADPS, MKRN2, PHKG1, LNX1, TEX261, SLC22A17, CCNB2, SFN, MAP2K1, ANK1, DPP6, RNF19A, CAST, LAMA3, POMP, MRPL40, TAF15, ADGRL1, PNKD, PIM1, GSTA4, PRSS8, RARS1, PHLDA3, CD24, CHL1, PTGER3, LAMA4, KIF2A, SLC1A1, BCL2, SNTA1, COX6B2, ISG15, DPT, TGFB1I1, SCPEP1, PCBP4, RASD1, IGF1, AGPAT5, CFL1, SOWAHA, SIX1, ALPL, PTPRD, NIPSNAP1, CCN2, DNM2, SLC6A3, PIGK, PGAP4, MMP13, SARAF, UCK1, HACD3, KRT19, RNF34, AKR1B10, GMNN, GNAO1, ZNHIT2, FOXC2, RGS7, COL15A1, ORC5, ZEB1, GNAI3, ANKIB1, TIPIN, GUCY1B1, NR1D2, REG3A, SPI1, NAPSA, RUVBL2, KCNJ9, COL5A2, TNNI2, LIMD1, ANTKMT, GATA3, GRIK5, SQLE, SLC39A6, TSSK2, DMPK, MFGE8, ELAVL2, S100A10, ACOT7, ANLN, FBLN1, TMEFF1, CDIP1, APOBEC2, PKM, IFIT2, HS3ST3A1, MDH1, WDR6, FTH1, FGF1, MAGEL2, LGALS1, TRAIP, PMPCB, HOXB6, LRP1, SNRPE, VSNL1, TANGO2, DNAJC2, COMMD6, GOLT1B, CD14, S100A11, PTGDR2, VDR, IFIT1, CIDEC, CA2, GLB1, TGFBI, RPS17, EWSR1, IRF5, PEX2, KRT35, AAMP, REPIN1, EXO1, TXNIP, SH3GL2, ZMIZ2, WBP4, TMEM176B, SLAIN1, CEBPA, APOA4, PTN, PPARGC1A, ANGEL2, ELN, FN1, RNF138, DES, EPB41L1, SDHA, AGFG1, CHRNA1, SDC1, NFYC, SNRPN, DPEP1, CFAP418, SPINT1, CD19, ARTN, TNNT3, SNRK, BCAT2, ATP5MK, HPCA, SULT4A1, AQP1, GABBR1, GMPPB, SEC61A1, PPDPF, RUFY3, ANXA11, AKR1C1, FAM162A, RCN1, MRC1, FOXG1, GTF2I, AP4S1, PGAM2, PPARA, MAPK1, SLC15A2, SOWAHC, MYB, SLC27A1, CXCL6, NPPB, THBS1, MFAP5, CCR2, ALOX12, SLC32A1, MYEF2, TINAGL1, GDAP1, PLAT, CACNA2D3, BLNK, NFS1, GNA14, MVP, HRG, S100A9, SLC2A8, SH2D2A, MEIS1, SLC25A4, HFE, TMPRSS2, PEG3, MYH1, RYR1, DAG1, RMDN3, TIMP2, LDB3, JTB, MAPK12, SCN8A, FEM1A, CFH, POU2AF1, PACSIN1, RRAS, HOXC6, TYROBP, CCT4, NCAM1, SLC4A2, FEZ2, RUNX1T1, GPD1, NDRG3, RAPSN, TFR2, RYR2, FAS, RBM38, NCDN, MAPK8IP1, FEZ1, GATM, SOAT1, STRN3, THYN1, THBS2, LY86, POLRMT, CSRP3, WFDC2, COL4A2, IL4R, GTF3C4, DBP, SLC10A1, ATP2A3, FGFR2, ERBB3, ITGAX, IRF3, IVNS1ABP, ZFP36, RNPEPL1, CDH4, RNF5, KCND2, ATP6V0E1, SYNGR2, KCNK1, CA1, TMEM62, STAB1, TMED1, RPL3, CYFIP2, ITIH1, MYORG, CDH5, INMT, NOTCH3, LSP1, ZMYM4, TSSK1B, KDELR3, ENTPD1, GGTA1, ELOA, MEOX2, SYT17, GRIK1, TTK, BCL2A1, DMAP1, DDX19B, SPTLC1, PLTP, FABP3, ACTA1, POSTN, CAPN3, TEKT2, FKBP7, PTPN5, GRIA1, IVL, SPARC, MOB1A, TMEM106C, SFPQ, LSM14A, PLIN2, AUH, RECQL5, MFSD1, HAT1, HAUS6, SUN2, UHRF1, OSMR, ENAH, ACADS, PPP2R1A, LIMS1, USP2, CAMSAP1, APBB1IP, PPOX, VAMP2, DDX6, RELN, KRT72, LGALS2, MAPK10, MCM4, CALM3, ALDOA, GCDH, PDLIM1, BRCA1, PDPK1, TRIM37, THBD, PDE9A, CHST2, PRIM2, TIE1, CAMLG, HRAS, RNPEP, H2AC18, DDX4, CCK, FBL, XPR1, FMO5, MSRB1, SLC4A3, HMGCR, KLHDC4, SELENBP1, TBX15, CRLF3, COX7C, AHCYL1, KIF1B, WHR1, PRKACB, GTF2H1, PDXK, PTMA, ANXA6, GUCA2B, GJA1, MRPS28, CDCA8, LANCL2, STXBP1, SEMA4A, MYF6, SFTPB, ZFR, DSG2
Column: 1471-2164-9-3-S1.xls-all_p_0_01-Human_Ortholog
Caption: Our method identified **1**  Additional file 1Bimodal gene list. This table provides a comprehensive list of bimodal genes for the mouse genome including parameters used in the identification of bimodal gene expression  Click here for file

Genes (1245): SMYD1, FKBP9, GAP43, COMMD9, COMTD1, SLC2A4, PPP2R1A, RRAD, MOB1A, UQCRB, ETV1, CCN1, ANKRD46, NUMB, MCM5, PRKAR1B, BCL6, ATP9A, LNX1, MKI67, ARL6, AMY1A, CDH5, HPCA, STRBP, TLX2, APBA2, COL6A3, MSRB1, TMEFF2, GSK3A, ALDOC, RRAS, ACP1, ADIPOQ, MFAP4, COL6A1, TAGLN3, OLFM1, MT3, TULP1, ATP6V0D1, IGF2R, LGALS3, TPI1, TIE1, RBM17, LAMA1, NIPSNAP1, KRT19, PCBD1, FEZ1, RSPO1, MAP3K3, GTF2H1, SERPINE1, LGALS9, ST6GALNAC2, PPARG, ACTA1, OSMR, STMN3, PKP4, HAO2, GSTK1, ID4, POSTN, COL5A2, LDHA, RAPSN, MS4A6A, ESF1, SUB1, CDKN1C, DEFB1, CD74, CBR1, DCN, TAX1BP3, CDO1, PCGF5, RPF2, PAH, ZNRF4, TGFBI, PPAN, MFSD1, COL4A2, DPP6, PMM1, IDI1, FOXG1, ZNF574, HIPK2, ELK3, GJB6, FZD4, FGFR2, SCG2, MRPL20, ADARB1, SSPN, TIRAP, ENO3, NKX2-2, EPHB6, PRKAR1A, ZMIZ2, MACIR, RPS6KC1, GBA2, KLHDC4, RO60, CD55, PRKCE, AKAP1, PTPRCAP, AK1, KRT16, GPAT4, FOXF1, KCND2, PURA, LOX, IFIT1, PPP3R1, TACSTD2, CDIP1, ATP6V0E1, CXCL9, CPA3, RFNG, CELF4, CD48, MAPK10, NGEF, GCG, SLBP, NID2, THBS1, SERINC1, PTN, LY6H, RNF19A, RABGAP1L, SDHA, NME1, PSMA3, MEIS3, UNC93B1, GNL1, KRT13, TEX261, NRAP, CDK14, RANGAP1, GRIK2, SOX11, TWF2, LAMC1, TUBB3, ELAVL2, TMEFF1, IGFALS, KCNMA1, CCL2, MOBP, PTPRN, COPG1, BIRC5, FADS1, MRPL16, ABCC9, ANTXR2, ASTN1, CMA1, PHLDA3, RTN2, CLDN11, CRABP2, INMT, LRG1, SEC31A, SCN1A, WNK1, MAG, COPRS, PPARA, REEP5, CUL1, PRRG2, TNNT3, ABR, UBXN6, ITFG1, ATP5F1D, CDK5, HSPA4, RRAGD, KLF4, FIP1L1, PTPRO, PLAC9, CXCL14, BAG3, MMP3, CDH8, SLC12A4, SIRPA, CAST, PLTP, OSBPL5, LANCL2, MRPS31, SMPD1, FBN1, CRY1, THBS2, ITGA7, TFF2, IFNGR1, CPNE6, ALOX12, RBCK1, ENO1, HACD3, SEMA4B, AGL, NR2F1, YWHAH, PCDHA13, CRIP1, NR2F6, ASF1A, VPS37A, APBB2, GJA1, NKIRAS1, KIF1B, POU2AF1, WIPI2, SSX2IP, RND2, SLC39A6, EPHA5, CHGB, ANAPC4, REG3A, EPCAM, TBR1, STMN1, CD36, MMP17, GSN, SEZ6, SCN8A, COL18A1, FGL2, AOC3, TBX15, PTGDR2, LIMD1, SYT5, DEK, WWTR1, PTGFR, RCN2, KIF1A, BUB1, KIF2A, PRKCB, MYT1L, MARCKS, PARD6A, GABBR1, PCLO, RIN2, BLNK, ENAH, NCDN, MGP, PACSIN1, PDE9A, GALM, DLX1, TAGLN2, ELOVL2, PRKCH, SNRPN, TMEM41B, CTSS, NEK4, ADSS1, TIMELESS, GGTA1, PLEKHB2, SLC32A1, AGFG1, NECTIN3, HCN2, CSF1R, LTBP4, SEC62, AP4S1, HLA-DMA, C6orf136, CKM, MFAP5, AGPAT5, MAP3K1, UBE2T, SLC6A1, ESYT3, UHRF1, B2M, NNAT, RAP1GDS1, TNNC1, ATP2A1, RETSAT, MAPRE2, CLCN3, EPHX2, KCNA1, IDH3A, CACNB3, TDRP, STK39, ARG1, CES3, STX1B, HOMER1, MDH1, CORO2B, KCNQ2, SPTLC2, MYCBP2, AFP, ZSCAN21, CAVIN2, CFD, SCG3, GNAI1, CRMP1, ANKIB1, TNNI3, TNFAIP1, AMACR, XPR1, COL6A2, RNF2, C9orf78, CHCHD3, COL15A1, SNAP25, CCR2, PPIC, PAX6, GLRB, VRK1, IFITM3, ANKFY1, MB, NR1D2, MKRN2, PGAM2, SNU13, PLRG1, MAPKAPK2, CRYAB, SSR3, BATF, M6PR, SMU1, MAPK1, EMP3, CENPK, CDCA8, PTBP3, HOXC6, CD3G, DCLRE1A, STMN2, SUSD6, CAP1, KDR, CDH13, THOC7, ELAVL1, EPB41L1, NUP35, TOP2A, RTN1, DSG2, CAV3, RASA4, HELB, FDPS, BCAN, NTRK3, UBE2D2, IRF8, VAMP8, TGM2, PCYT1A, SMOC2, IMPACT, RGS5, PRPH, SCAMP2, SPOCK1, CD34, ELOVL6, CBX6, GABRA1, MATN2, LPIN2, HINT1, S100A11, VAMP5, LCN2, PKM, NDFIP1, CALB1, CFB, TXNIP, TBP, PTPRC, CACNG1, KIF11, ACTN3, INHBB, SURF6, EMCN, DBP, GYS1, PRRX1, ACAA2, AP2M1, GTF2I, RAMP1, CACNA1G, MKRN1, LGALS1, TAF1D, SPTSSA, WFS1, TNNI1, NDN, MBP, GRIN1, JAK3, ATP6V0E2, CA3, COX6A2, HRAS, FGF4, NICN1, NECAP1, AMPD3, CNTN1, ITGAX, TAP1, MYOM2, NUDT21, FRMD5, SSTR2, BLCAP, TUBB2A, PTGES, LITAF, SLC66A3, SULT4A1, LSP1, TPM2, GJB2, LCP1, GBP1, LMNA, FOXA1, GPR37L1, MVP, GIT1, EIF4EBP1, CNIH2, H2AZ2, MYH8, PLA2G12A, RABAC1, HP, NCF2, SPTBN2, HRC, S100A4, EXO1, RABEP1, TCERG1, CMTM3, CETN3, RUNX1T1, PDPK1, DSTN, LOXL1, SYT4, CD47, CCT4, CLCA1, CLPP, GADD45B, TRIM37, IER2, TAOK3, AQP1, HELLS, SERPINF2, NAPB, ACADM, SNCB, BAIAP2, PNPLA2, MYB, OLA1, PTPN21, POLR2H, SLC16A1, RACGAP1, UBE2M, RAB4A, HSPG2, MRM3, PROC, PTPN2, SNAI1, LRRN1, TIMM8B, VSNL1, KCNAB1, GUCY1B1, GRIA1, CFH, ADGRL1, TRIP6, IFNAR2, PVALB, TEX9, SIRT3, RAP1GAP, CRIP2, S100A6, BTBD1, PITX2, PIP4K2C, STAT6, LDHB, INA, MYOM1, MYO6, CIP2A, SLC6A15, MAP2K3, TNXB, PTPRD, CD93, SMC2, PITHD1, KIF3C, TAC1, H2AX, SST, OR13J1, SOWAHC, SOCS1, HNRNPDL, PHKG1, CPE, LYSMD2, MC3R, CLIC1, NFATC1, COX6B2, KIF23, MYC, HARS2, RTN3, VASP, MYOZ1, DNAJB6, PI4KA, CX3CL1, RIT2, KL, SOX7, CD9, HFE, TMEM123, FHOD3, SLC19A1, FABP7, PTCH1, PDXK, MLF1, NDUFB2, PFDN2, USP48, CPXM2, CHD4, TRPC1, FXYD7, MEF2C, UGT8, PNKD, ADORA1, RPS17, G3BP2, GDAP1, CDKN1A, IRX3, SEMA6B, P4HA2, FXYD5, ELN, RELB, GRIA2, ACTL6B, GRIK1, PRRC1, IGFBP2, TNFRSF8, ACTA2, RPL27A, PDLIM1, TNNT1, CLDN7, SLAIN1, IVL, CKMT1B, KCNJ9, MKNK2, PKP2, GMNN, MYH4, ST6GALNAC5, SHC3, SLC4A3, RYR3, NOTCH1, ATP1B1, LUM, UBA5, TTC3, GNA14, SERPING1, FOLH1, SLC27A2, ILF3, ANXA6, MYADM, CACNA1S, CDS2, SERPINI1, GFUS, PPL, CD1D, ITM2C, DLK1, ZNRF1, HIP1R, SFN, ATP6V1A, NACC2, TRA2B, DAG1, TLE5, UBE2O, CHGA, ZNF692, SPINT1, ACSL1, DDC, HSPB2, JPH3, SCN1B, TYRO3, CCR5, ZBTB2, AMH, FEN1, TMPRSS2, ZFP1, SERPINF1, CHRNA1, MYH9, BCAT1, POLG2, TMEM222, KCNK1, XDH, SNCA, GNAI3, DES, SEMA4A, PTGR1, GAS1, CD24, DOCK2, SLC44A2, DSP, HADH, GAST, CAV1, AKR1B10, SFPQ, PDYN, PSAT1, IRF6, CORIN, SH3GL2, CNN2, ADGRB1, PRXL2A, NEDD1, NIP7, INSRR, ZNF23, SNX5, DNM1, SYN2, GABRB1, ODF2, SLC25A25, SNAP91, COPZ2, KIF20A, ZFP36L2, CHL1, ZMAT3, SLC27A1, GPLD1, MATK, ANXA2, SUZ12, HSPB8, MAP7D1, CKMT2, SYT17, HOXB6, VAMP2, S100B, ATP2A2, PYGM, SLC39A1, TNFAIP2, SF3A3, ALDOA, FAM107B, CAPG, NDRG2, APOE, CRAT, SARS2, MEOX2, GUK1, NSMCE1, TDP2, S100A8, CCN4, DCAF13, SHROOM3, LIN7B, SNX2, MYORG, STX1A, SNX10, SARAF, CCL27, PIP4K2A, GHR, TSPAN5, ERCC1, MYH6, ZNF771, SMTN, GP1BB, RBMS2, SYT1, TCEA3, RGS8, LAMA2, PCSK2, AUH, RRM2, BCAS2, ALCAM, ANKRD2, NTSR2, IFI16, PDZK1IP1, PTGDS, CYB561, RUSC1, EGFR, RASSF5, TIPIN, PLA2G7, ZFP36L1, HMGCS1, POM121, SNAP47, IL7R, TBC1D24, AVP, PSPC1, OSBPL9, TRAF3, ART3, PSMG3, ST8SIA3, ANKH, PRSS23, KCNH2, NSF, NUDT16L1, TMSB10, YAP1, APOD, C3, HSP90AA1, PAQR7, H2AC25, NPTN, LCLAT1, BAG6, MAP4K2, SH3GLB1, DDX25, PRKACB, NDFIP2, TMEM170A, FMOD, ACO2, FXYD1, MTMR7, ACOX1, MESD, CCN2, CTNND2, SNRPB2, LMO7, SH3GL3, SCD, ZNF239, NOTCH3, MPDZ, GAMT, DAB2, KIFC1, SLC39A8, ESRP1, SNAP23, RYR2, DDX19B, CTSC, MAFK, PTBP2, PDS5B, FBP1, PABPC1, AFG2A, STXBP1, ALYREF, MAP2K1, PCDHA1, TNFRSF1B, AP2A1, KPNA2, HK2, DNAJA1, MYL9, LAMB3, HOXD8, CCK, MSMO1, FOLR1, SOWAHA, MATR3, ADCY8, GNB1, HOXA6, LY6G6C, TLCD4, REEP1, JTB, TENT5C, TCF7, S100A10, RPS29, TRIP13, RHOJ, NR3C1, SPEG, GLRX3, OGN, DPEP1, HIC1, MYH1, COL1A2, TSPAN13, KLC1, S100PBP, PTPN13, FN1, MYEF2, DDA1, RCAN3, SHC1, CAMK2D, ITGB2, EIPR1, RCN1, PLD4, LETM1, CTSZ, GPR162, CTNNA2, ECT2, CCNB2, NCAM1, KRT18, PDLIM3, CAMK2B, AHI1, FAM120A, PTPRZ1, ASRGL1, SERPINH1, CEBPD, WFDC2, HERC2, ALDH1A1, CDC20, SLC35E4, CCDC80, GOT2, CYBA, EIF4G1, NHP2, CIDEA, GATA3, TFPI, TPM4, SLC23A2, AGAP1, MYLK, ACRBP, WBP4, ATP6V1B2, SPARC, COL8A1, PFKP, MAST3, PLAC8, ANGPTL2, ADAR, SNRNP40, ZEB1, TTC27, GPC1, AKR1B1, TYROBP, PFKM, CA2, ANK1, SERPINB6, CEBPA, LY6D, CKB, SLC1A1, AHCYL1, ST3GAL6, TNP1, TANGO2, GPX3, RASGRF1, IRF3, FGFR1, SFXN1, NDRG4, TMEM176A, RFC4, GLB1, SFTPB, SOX18, HSPH1, NR1D1, TNNC2, ABHD8, PRIM1, PLAGL1, CBX5, TACC3, ALG2, NECAP2, PTGIS, CADPS, DLX2, ELAVL4, HERC1, EVX2, NUDT3, RNASE4, CDC7, CADM1, ORM1, FEM1A, PIGK, GABARAPL1, NFIL3, SOX2, CAMSAP1, PKIA, AHNAK, CASQ2, SOD3, RIPOR2, CSRP3, GABRG2, SEC14L2, CDH2, EEF1A2, PGAP4, TOR2A, TMEM106C, IGFBP6, HAUS3, POPDC3, BASP1, PSMB8, MEST, GATM, STOM, PSMC2, DMTN, CYC1, TIA1, SMAP2, B3GALNT1, TM4SF1, BDNF, THY1, ASIC2, EFNB3, PCP4, AKT2, TEKT1, RUFY3, VAMP4, RBM38, FSTL1, BRCA1, DNAAF5, ATP1B2, DHCR7, PCK1, TNPO2, GAD1, FAP, SGCA, SYCP1, RGS7, CWF19L1, HCLS1, NME3, COQ10A, RAE1, CST8, FABP4, QDPR, FOS, MYL4, ANAPC13, GNB5, LDB3, SPP1, DSC2, PIM1, HCK, CASP7, NRGN, DPT, PDE4DIP, LAMA4, FAM216A, HMGN1, SPG21, RRM1, SLC22A17, COMMD6, BIN1, COL1A1, PTPN5, LPIN1, CDK5RAP3, UTP18, NEFM, MYL2, ATP1A2, RASD1, ATG16L1, C12orf57, CKS2, MLLT11, CCL11, ARHGDIG, RAB6A, TP53BP1, ART1, MAN1A1, DDX17, B3GAT3, GATA6, THRA, MRPL40, S1PR2, MAPT, PDC, ANKRD1, HK1, PEG3, SOX10, SCG5, BCL2A1, SCEL, GNG3, CAVIN1, LAMA3, FBL, PLET1, CLDN3, CDC50B, PROM1, RYR1, MIGA2, ENO2, CFAP68, RFX1, CACNG2, FAAH, HDC, PERP, CBX3, XPO1, EVI2A, DAZL, CD52, TRIM47, MYL3, FLNB, APOBEC2, STX3, ITIH3, CALM3, SAR1A, CACNA2D3, COQ9, PDK4, ANXA5, FKBP7, CALU, TUFM, CYFIP2, BYSL, TSPAN8, PSME2, NFIX, GRIK5, AQP4, ETNK1, CRTAP, TMEM50B, UBA7, TNP2, MAP2, ROGDI, ITPR1, AOPEP, DNAL4, ZFR, GPD2, ACTC1, CASQ1, STMN4, SPTLC1, IRGM, ZNF703, UCHL1, MFAP2, ARHGAP40, CS, BPHL, AK2, PRKCZ, LAPTM5, ATP2A3, SNTA1, ACTB, APOC1, DTL, NDRG3, FBXO21, APBB1IP, ENTPD1, ELAVL3, SIM2, EWSR1, UQCRC1, GCDH, SIX1, KRT7, MED12L, RETREG2, SAMHD1, MGST1, SQLE, SCAMP1, HPGD, KCNA4, TAF15, GNAO1, RUNX2, SEC61A2, TUBA4A, DMRT1, CD53, COX7A1, CDCP1, GYG1, COL4A1, NRSN1, EMP1, GABARAPL2, WWC1, MAP3K11, AGRN, XIRP1, PRSS8
Column: 1471-2164-9-3-S1.xls-matching_criteria_in_manuscript-Human_Ortholog

Paper: PMC2257939
